Paper: PMC12310050
Gene lists read by software from the paper's tables and supplementary files (Rummagene). Names were converted to human gene symbols, whatever the organism studied; row order is not kept.

Column: pgen.1011769.s001.pdf-39-Gene_s; pgen.1011769.s001.pdf-40-Gene_s; pgen.1011769.s001.pdf-41-Gene_s
Genes (5): SLC45A2 LCT SLC22A4 HYDIN TFR2
